Paper: PMC4358007
Gene lists read by software from the paper's tables and supplementary files (Rummagene). Names were converted to human gene symbols, whatever the organism studied; row order is not kept.

Column: mBio.02554-14.pdf-3-Unnamed_1
Genes (7): PPARA IL6 GAPDH LIPE CCL2 PNPLA2 HDAC9
